Gene lists read by software from the paper's tables and supplementary files (Rummagene). Names were converted to human gene symbols, whatever the organism studied; row order is not kept.

Genes (8): FGF2 GFAP DLG4 IL18 S100B TLR4 MAP2 GJA1
Column: 41398_2024_Article_2928.nxml-Table_1-Target_alphabetical_order

Genes (6): IL6 GDNF HPRT1 GAPDH FGF2 TBP
Column: 41398_2024_2928_MOESM1_ESM.docx-1-Gene

Genes (8): S100B GDNF MAP2 TLR4 IL18 GJA1 BDNF DLG4
Column: 41398_2024_2928_MOESM1_ESM.docx-6-Target_alphabetical_order; 41398_2024_2928_MOESM1_ESM.docx-7-Target_alphabetical_order

Paper: PMC11127980
